Paper: PMC8845001
Gene lists read by software from the paper's tables and supplementary files (Rummagene). Names were converted to human gene symbols, whatever the organism studied; row order is not kept.

Column: cancer_v8i1e29289_app1.docx-3-Genes_in_the_CPG_ontology
Caption: from ACMG and NCCN can be found in Tables S1 and S2 in the **Multimedia Appendix 1**
Genes (33): HNF1A, RAD21, PMS2, PHF6, FGFR2, FGFR1, EZH2, ATM, KMT2A, APC, GNAS, KDM6A, LUC7L2, GNA11, FBXW7, FLT3, HOXB13, SF3B1, CDH1, NOTCH1, SF1, ETV6, PIK3CA, GNAQ, SF3A1, GATA1, NSD1, GPC3, SMARCE1, PRPF40B, FGFR3, JAK2, TP53

Column: cancer_v8i1e29289_app1.docx-3-Genes_in_the_CPG_ontology_2
Caption: from ACMG and NCCN can be found in Tables S1 and S2 in the **Multimedia Appendix 1**
Genes (33): NBN, CSF1R, SMC1A, BMPR1A, VHL, RET, GREM1, STAG2, RAD51C, CHEK2, BAP1, SMC3, SMO, PALB2, SDHC, BRIP1, SRSF2, CDK4, MET, SDHB, BRCA2, RAD51D, SDHD, MEN1, TERT, KDR, BARD1, SRC, NF1, MUTYH, CDKN2A, PTEN, SMAD4

Column: cancer_v8i1e29289_app1.docx-3-Genes_in_the_CPG_ontology_4
Caption: from ACMG and NCCN can be found in Tables S1 and S2 in the **Multimedia Appendix 1**
Genes (34): EGFR, XRCC2, CDC73, MRE11, RAD50, SDHA, TSC1, CEBPA, POLE, NF2, BRINP3, MSH2, RB1, SUFU, TSC2, DICER1, MITF, SMARCA4, SMARCB1, PTCH1, KIT, FLCN, FANCC, TMEM127, AXIN2, FH, CDKN1B, POLD1, SDHAF2, MAX, BRCA1, ALK, MLH1, PHOX2B

Column: cancer_v8i1e29289_app1.docx-3-Genes_in_the_CPG_ontology_6
Caption: from ACMG and NCCN can be found in Tables S1 and S2 in the **Multimedia Appendix 1**
Genes (35): CDKN1C, HRAS, NRAS, BCORL1, EPCAM, STK11, ASXL1, CSF3R, GATA2, ABL1, MPL, BCOR, PDGFRA, ERBB2, ERBB4, IDH1, CTNNB1, JAK3, NPM1, BRAF, CASR, WT1, BLM, DIS3L2, AKT1, MSH6, PTPN11, IDH2, RUNX1, DNMT3A, DNMT1, CBL, KRAS, EED, CALR
